Source: Rummagene, which extracts columns of genes from supplementary tables. Genes are given as human symbols even where the study used another organism, and not in the table's order.

Genes (8): ELP1 DIO3 AQP1 TDO2 STC1 MAB21L3 ACKR2 DIO2
Column: main.nxml--Frequency_Domain
Caption: to distribution assumption and misspecification in a time series model (Torun et al., 2020). **Table 5**  Wavelet-based granger causality outcomesCO2D1GDPFDRECNRECSTCTOD2D3D4D5D6Original

Paper: PMC9519488
